Paper: PMC11342917
Source: Rummagene, which extracts columns of genes from supplementary tables. Genes are given as human symbols even where the study used another organism, and not in the table's order.

Column: v1.xml-Table_2-ARIC_discovery_N_7_690; v1.xml-Table_4-Entrez_gene_symbol
Genes (8): CCL25, EGFR, GPC3, HSP90AA1, LGALS3, MET, STC1, THBS2
